Gene lists read by software from the paper's tables and supplementary files (Rummagene). Names were converted to human gene symbols, whatever the organism studied; row order is not kept.

Genes (8): FXN NKX6-2 SPG7 AR PPP2R2B SYNE1 RFC1 RNF216
Column: fcaf188_supplementary_data.pdf-2-Gene

Genes (11): GBA2 OPA1 SPG7 POLG ATN1 ELOVL4 NPC1 RFC1 SETX SACS KCNC3
Column: fcaf188_supplementary_data.pdf-3-SYNE1

Genes (6): RFC1 ATN1 SETX NPC1 GBA2 SPG7
Column: fcaf188_supplementary_data.pdf-3-SYNE1_1

Genes (11): FXN SACS CLN6 ATXN3 NOP56 SETX AIFM1 GLS SPG7 AFG3L2 RFC1
Column: fcaf188_supplementary_data.pdf-192-POLR3A_1

Genes (9): FXN SACS CLN6 ATXN3 RFC1 NOP56 SETX GLS AIFM1
Column: fcaf188_supplementary_data.pdf-192-Unnamed_0

Genes (9): ATXN3 PNPLA6 SPG7 KCND3 KCNC3 SHANK3 FXN GRM1 SACS
Column: fcaf188_supplementary_data.pdf-373-SACS

Genes (13): NKX2-1 TTBK2 SPG7 POLR3A RFC1 SPG21 CAPN1 ATXN2 KCND3 ANO10 SYNE1 GLRA1 OPA1
Column: fcaf188_supplementary_data.pdf-380-KCND3

Genes (9): TTBK2 RFC1 ANO10 KCND3 GLRA1 ATXN2 SPG7 NKX2-1 SPG21
Column: fcaf188_supplementary_data.pdf-380-KCND3_1

Genes (8): ERCC6 POLR3A ECHS1 RFC1 GBE1 ANO10 PRKCG SPG7
Column: fcaf188_supplementary_data.pdf-795-RP1L1

Genes (23): ANO10 ERCC6 FGF14 ECHS1 ATXN3 FXN GLS GLRA1 AR ATN1 CAPN1 CACNA1A ATXN2 AFG3L2 ITPR1 GRM1 SPG21 ELOVL4 CACNA1G AIFM1 CLN6 GBA2 ACBD5
Column: fcaf188_supplementary_data.pdf-800-Genes

Genes (19): POLR3A SYNE1 PNPLA6 NOP56 SACS SPG7 RFC1 PRKCG POLG SPTBN2 RNF216 PPP2R2B KCND3 OPA1 TTBK2 NPC1 SETX SHANK3 RP1L1
Column: fcaf188_supplementary_data.pdf-801-KCNC3

Paper: PMC12142459
